Paper: PMC7335703
Gene lists read by software from the paper's tables and supplementary files (Rummagene). Names were converted to human gene symbols, whatever the organism studied; row order is not kept.

Column: main.nxml--Group
Caption: and other pharmacy-related field. The summary of respondents’ demographic and characteristic is presented in **Table 2**  Demographics of the respondentsPI1PI2PI3PI4PI5PI6PI7CP1CP2CP3CP4CP5CP6PH1PH2PH3PH4PH5GP1GP2GP3GP4GP5GOV1GOV2ACAD1ACAD2SOC
Genes (15): SERPINB1, ACADM, PI3, SERPINA4, IVD, GTPBP1, SERPINB6, P4HTM, GP2, SERPINA1, UBXN11, CD36, GP5, AGXT, SERPINB5
